Paper: PMC5132229
Gene lists read by software from the paper's tables and supplementary files (Rummagene). Names were converted to human gene symbols, whatever the organism studied; row order is not kept.

Column: pone.0166398.s001.xlsx-DataShort-PGD_Gene
Caption: (XLSX)  Click here for additional data file
Genes (16): PKD1 SMN1 FANCC SRD5A2 FMR1 TOR1A MMP12 CFTR BTN1A1 PMM2 APC OTOF NF1 GBA1 FBN1 FRG1
